Paper: PMC10191620
Source: Rummagene, which extracts columns of genes from supplementary tables. Genes are given as human symbols even where the study used another organism, and not in the table's order.

Column: mmc4.xlsx-Sheet1-Human_gene
Caption: See also Figure S8 and Tables S2 and **S3**  Table S3. Human genes, fly genes, and GO terms associated with fly genes tested in modifier screen (related to Figure 4)Human genes are predicted vulnerability/resilience genes from AD (STAR Methods) as intersected with human orthologs of Drosophila tau toxicity vulnerability/resilience genes. DNAJC12 and DNAJC5/DNAJC5B were not present in the human comparison but as chaperones included as positive controls
Genes (31): AAK1, ADCY2, ANK2, DACH1, DNAJC12, DPP10, FARP1, GNAO1, KCNC2, KCTD1, LRP1B, MCTP1, MSRB3, NAPG, NAV3, OSBPL1A, PACS1, PDE1C, PKM, PLOD2, POSTN, PRKAR1B, PROX1, RAP1GAP, SHANK2, SLC38A11, SLC8A1, SYNGR3, TRIM9, TRMT9B, TRPM3
